Paper: PMC10806268 (part 10 of 167)
Source: Rummagene, which extracts columns of genes from supplementary tables. Genes are given as human symbols even where the study used another organism, and not in the table's order.

Column: mmc5.xlsx-h_all_v2022_1_Hs_symbols-Unnamed_72
Genes (2334): A2M, AANAT, ABAT, ABCA1, ABCA12, ABCC2, ABCG1, ABCG4, ABHD10, ABHD4, ABL1, ABTB3, ACAT1, ACE2, ACKR1, ACKR4, ACO2, ACOT6, ACSM2A, ACSM2B, ACSS2, ACTA1, ACTB, ACTC1, ACTG1, ACTL9, ACTN1, ACTN4, ACTR3, ACVR1, ADA, ADAMDEC1, ADAMTS12, ADAMTS9, ADAMTSL3, ADARB1, ADCY1, ADCY3, ADCY4, ADCY6, ADCY8, ADCY9, ADCYAP1, ADGRA3, ADGRB3, ADGRE2, ADGRF1, ADIPOR1, ADM5, ADNP, ADNP2, ADORA2A, ADORA2B, ADPRH, ADPRHL1, ADRA1A, ADRA1D, ADRA2C, ADRB1, ADRM1, ADTRP, AGAP1, AGER, AGO2, AGO4, AGRN, AGT, AGTR2, AHCYL1, AHI1, AICDA, AIFM1, AIMP1, AJUBA, AK7, AKIRIN2, AKR1B1, AKT1, AKT2, AKT3, ALAD, ALCAM, ALDH18A1, ALDH1L1, ALDH2, ALKBH1, ALOX12, ALOX15B, ALPG, ALPI, ALX4, AMOTL2, ANAPC13, ANAPC2, ANG, ANGPT1, ANGPT2, ANGPTL3, ANK1, ANK2, ANKH, ANKLE1, ANKRD1, ANKRD16, ANKRD23, ANKRD9, ANO8, ANPEP, ANTKMT, ANXA1, AP1S1, AP2A2, AP2M1, AP3B2, AP4M1, APBB1, APCDD1, APLNR, APOA1, APOC1, APOE, APOF, APOM, APPL1, ARF4, ARF6, ARG1, ARG2, ARHGAP35, ARHGAP5, ARHGEF10, ARHGEF16, ARID2, ARIH2, ARL1, ARL13B, ARL2, ARL8B, ARLN, ARMC5, ARRB1, ASF1B, ASPH, ASPHD1, ASS1, ATAD1, ATAT1, ATCAY, ATF2, ATG12, ATG14, ATG16L1, ATG4A, ATM, ATOH8, ATP1B1, ATP1B2, ATP2B1, ATP2B2, ATP2B4, ATP5F1B, ATP5F1D, ATP5IF1, ATP5MGL, ATP6V0A2, ATP6V0A4, ATP6V0C, ATP6V0D1, ATP7A, ATP7B, ATP8B4, ATR, ATXN2L, ATXN3, AUP1, AURKA, AURKB, AVIL, AVPR1B, AXL, AZU1, B3GALT6, B3GNT7, B4GALT1, BABAM1, BACE1, BAD, BAG4, BAK1, BATF, BAX, BBS1, BBS10, BBS2, BBS4, BCL2L1, BCL3, BCL7B, BCL9, BCR, BDKRB2, BECN1, BECN2, BEST2, BICD2, BIN1, BIN3, BIRC5, BLK, BLM, BLOC1S2, BLTP1, BMI1, BMP10, BMP4, BMP7, BMP8A, BMPER, BMPR2, BOC, BOD1, BORCS5, BRD8, BRK1, BTBD9, C1QB, C1QTNF12, C1QTNF5, C4BPB, C9orf72, CA11, CACNA1A, CACNA1C, CACNA1D, CACNA1S, CACNA2D1, CACNB4, CACNG6, CADPS, CALHM5, CALM1, CALM2, CALM3, CALR, CALY, CAMK1, CAMK2A, CAMK2D, CAMKK2, CAPN3, CAPNS2, CAPZA2, CAPZB, CARD11, CARM1, CARTPT, CASP8, CASP9, CASQ2, CASR, CASS4, CATSPER1, CAV1, CAV2, CAVIN3, CBS, CCBE1, CCDC88A, CCL13, CCL15, CCL17, CCL22, CCL3, CCL5, CCM2, CCN3, CCNA1, CCNE2, CCNK, CCR1, CCR2, CCR3, CCR9, CCT2, CCT8, CD109, CD151, CD160, CD2, CD200, CD207, CD274, CD300A, CD36, CD3D, CD40, CD47, CD53, CD59, CD74, CD80, CD81, CD86, CDADC1, CDC20, CDC37, CDC42EP1, CDC42EP5, CDC50A, CDCA2, CDH1, CDH16, CDH17, CDH19, CDK14, CDK5RAP1, CDK5RAP3, CDK7, CDKL3, CDKN1A, CDKN2A, CDT1, CEBPB, CEBPE, CELA2A, CELF1, CELSR2, CEMIP, CENPE, CENPH, CENPI, CEP135, CEP20, CEP250, CEP295, CEP70, CERKL, CERS2, CETN2, CFAP161, CFAP47, CFI, CFL1, CHAD, CHD5, CHEK2, CHERP, CHGA, CHMP2A, CHMP4C, CHODL, CHP1, CHRM2, CHRM3, CHRNA1, CHRNA2, CHRNA6, CHRNA7, CHRNB2, CHRNG, CHST2, CHST5, CHSY1, CHTF8, CIRBP, CIROZ, CIT, CITED1, CITED2, CLASP1, CLCA1, CLCF1, CLCN2, CLCN4, CLCN5, CLDN1, CLDN17, CLDN18, CLDN2, CLEC12B, CLEC4E, CLIC2, CLIP1, CLN3, CLN8, CLNK, CLPS, CLPX, CLSTN3, CNN2, CNOT6L, CNST, CNTFR, CNTN1, CNTN6, CNTRL, COL12A1, COL3A1, COL4A1, COL4A4, COL8A1, COL8A2, COPS8, COQ3, COX18, COX5A, COX5B, COX6A1, COX6B1, COX7A2, COX7A2L, COXFA4L2, CPA3, CPEB2, CPEB3, CPLX1, CPS1, CPT1A, CRACD, CRACR2A, CRB1, CREB1, CREB3L1, CREBBP, CREM, CRHBP, CRHR1, CRK, CRMP1, CRP, CRPPA, CRTC2, CRYBA2, CSF1, CSF2, CSHL1, CSK, CSKMT, CSNK1D, CSNK1G1, CSNK2A1, CSPG4, CST6, CST9L, CSTB, CSTL1, CTDP1, CTDSPL2, CTHRC1, CTNNA1, CTNNA2, CTNNA3, CTNNB1, CTNS, CTPS1, CTRL, CTSB, CTSG, CTSK, CTSZ, CTTN, CUL1, CUL4B, CUL9, CUX2, CX3CL1, CX3CR1, CXADR, CXCL10, CXCL12, CXCL13, CXCL17, CXCL6, CXCR2, CYB561A3, CYBB, CYCS, CYGB, CYP11B2, CYP1A1, CYP1B1, CYP26B1, CYP26C1, CYP27B1, CYP2A6, CYP2E1, CYP2J2, CYP2W1, CYP46A1, CYP4F3, CYP51A1, CYP7A1, D2HGDH, DAAM1, DAAM2, DAB2, DAB2IP, DACH1, DAD1, DAG1, DAGLB, DAPK3, DARS2, DAW1, DAZ1, DAZL, DBN1, DBNL, DCAF13, DCLRE1A, DCP2, DCST1, DCSTAMP, DCTN2, DCUN1D4, DDIT3, DDIT4, DDX1, DDX10, DDX17, DDX3X, DDX60L, DEAF1, DEFA3, DEFB105A, DEFB114, DEFB4A, DENND1B, DES, DGAT2, DGKA, DHRS13, DHRS7, DHTKD1, DHX29, DHX36, DIAPH2, DIO1, DIS3L2, DISC1, DISP3, DKK1, DKK3, DLAT, DLG1, DLG3, DLG4, DLL1, DLL3, DLX1, DMAP1, DMD, DMRT3, DMTN, DNAAF4, DNAH10, DNAI3, DNAI4, DNAJA1, DNAJB13, DNAJC10, DNAJC13, DND1, DNM2, DOCK10, DOCK6, DOCK9, DPH3, DPYD, DPYS, DPYSL2, DRC4, DRD4, DRD5, DTWD2, DTX3L, DUSP1, DUSP7, DUSP8, DVL2, DYNC1LI1, DYRK1A, E2F1, E2F5, EAF1, ECD, ECM1, EDEM1, EDN1, EDN2, EDNRB, EEF1G, EEF2K, EEFSEC, EFHD1, EFNB2, EFR3B, EGF, EGFR, EGLN3, EGR2, EHMT1, EHMT2, EIF2S1, EIF3H, EIF4B, EIF4EBP3, EIF4G1, EIF6, EIPR1, ELMOD2, ELN, ELOA, ELOVL5, EMB, EME2, EMILIN1, EMX2, ENAH, ENDOD1, ENO1, ENPP1, ENPP7, ENY2, EP300, EPAS1, EPB41, EPB41L5, EPGN, EPHA1, EPHA2, EPHB1, EPHB2, EPHB6, EPN2, EPS8, EPS8L2, ERBB2, ERBB3, ERBIN, ERC2, ERCC1, ERCC6, ERI1, ERI3, ERLIN1, ESM1, ESPL1, ESR1, ESRRA, ESYT1, ETV6, EVI5, EXOG, EXOSC1, EXOSC6, EXT2, EYA3, EZR, F11R, F2, F5, F8, FABP1, FABP3, FABP9, FADD, FADS1, FAM161A, FAM168A, FAM89B, FAU, FBLL1, FBLN7, FBN1, FBN2, FBP1, FBXL5, FBXO32, FBXO4, FBXO45, FBXO6, FBXO7, FBXW2, FBXW7, FCGR1A, FCGR3A, FCHO2, FCN2, FCN3, FDX1, FECH, FERMT2, FFAR3, FGA, FGF10, FGF11, FGF17, FGF3, FGF8, FGFBP3, FGFR1, FGFR2, FGFR3, FGG, FGL1, FIBP, FICD, FKBP1A, FKBP1B, FKBPL, FLG, FLNA, FLT3, FLT3LG, FMN2, FMO2, FN1, FOLR1, FOXA1, FOXC1, FOXF1, FOXI1, FOXJ1, FOXO3, FOXP1, FOXP3, FOXRED2, FPR1, FPR2, FRG1, FRMD4A, FRS2, FRZB, FSCN1, FSHB, FTHL17, FTL, FTO, FUCA2, FUT1, FUT7, FUT8, FYN, FZD7, G6PC2, GAA, GAB2, GABRA2, GAD1, GADD45A, GAK, GAL, GALNTL5, GALR3, GAMT, GARIN5A, GAS6, GATA6, GBA1, GBF1, GBP5, GBX2, GCG, GCH1, GCHFR, GCLC, GDF2, GDF3, GDF7, GDI1, GDPD2, GEMIN8, GFER, GFPT1, GFPT2, GGT7, GGTA1, GHRH, GHRHR, GHRL, GHSR, GIP, GJA3, GJB6, GK2, GLI1, GLI2, GLI3, GLIPR2, GLMN, GLRA1, GLRA3, GLS, GLTPD2, GM2A, GMIP, GMPR, GNA13, GNA15, GNAI2, GNAI3, GNAS, GNAZ, GNB2, GNB3, GNG12, GNG13, GNG2, GNG3, GNG7, GNGT1, GOLGA8B, GOLGA8K, GOT1L1, GPC1, GPC3, GPC5, GPER1, GPI, GPLD1, GPM6A, GPN1, GPNMB, GPR20, GPR35, GPR37, GPR37L1, GPR45, GPRC5B, GPS2, GPSM2, GPX1, GRB2, GRID2, GRIK2, GRIK3, GRIK5, GRIN1, GRIN3B, GRK2, GRM2, GRM5, GRPR, GRXCR1, GSC, GSK3A, GSK3B, GSN, GSPT1, GSR, GSTA4, GSTM2, GSTP1, GSTZ1, GTF2E1, GTF2E2, GTF2H1, GUCA1ANB-GUCA1A, GUCY1A1, GUCY1B1, GYG2, GZF1, GZMB, H2AC20, H2AC25, H2AC4, H2AC7, H2AC8, H2AZ1, H2AZ2, H2BC12, H2BC14, H2BC21, H2BC26, H2BC4, H2BC5, H2BC7, H2BC8, H3-3A, H3C11, H3C14, H3C2, H3C3, H3C4, H3C6, H4C11, H4C12, H4C13, H4C2, H4C5, H4C6, H4C8, H4C9, HAMP, HAND1, HAP1, HAUS3, HAVCR2, HCFC1, HCLS1, HCN1, HCN2, HDAC1, HDAC10, HDAC2, HDAC9, HELB, HELQ, HEMK2, HEXA, HEXIM1, HEY1, HGF, HGS, HHLA2, HIF1A, HIP1, HIPK2, HK2, HK3, HLA-A, HLA-DOB, HLA-DQB2, HLA-DRB1, HLA-DRB4, HLA-DRB5, HLA-E, HLA-F, HLA-G, HMGA2, HMGCR, HMOX1, HNF1B, HNF4G, HNRNPA1, HNRNPA2B1, HNRNPH1, HNRNPL, HOPX, HORMAD1, HOXA13, HOXA7, HOXB2, HOXD13, HP1BP3, HPGD, HPSE, HRAS, HRNR, HS2ST1, HSD17B3, HSD3B1, HSF1, HSP90AA1, HSP90AB1, HSPA2, HSPA4, HSPA5, HSPB1, HSPB6, HSPE1, HTATIP2, HTR2A, HTR2B, HTR2C, HTT, IBTK, ICAM1, ICOS, IDH1, IDH2, IDO2, IFI16, IFIH1, IFITM1, IFNA13, IFNA14, IFNA16, IFNA2, IFNA5, IFNB1, IFNE, IFNG, IFNGR2, IFNK, IFT140, IFT52, IFT54, IGBP1, IGF1, IGF1R, IGF2, IGF2BP1, IGFBP3, IGFBP6, IGL, IHH, IK, IKBKB, IKBKG, IL10, IL12B, IL15, IL17A, IL18, IL1A, IL1B, IL2, IL22RA1, IL23A, IL23R, IL27RA, IL2RB, IL4R, IL6, IL7, IL7R, ILDR2, IMMT, INA, ING4, INHA, INHBA, INHBB, INO80C, INPP4B, INPP5J, INPP5K, INS, INSIG1, INSM2, INSR, INTU, IPMK, IPO7, IQCB1, IQGAP3, IRAK2, IRF1, IRF2, IRF3, IRS2, ISG15, ISL1, ISL2, ITGA3, ITGA4, ITGA5, ITGA6, ITGAV, ITGB1, ITGB1BP1, ITGB2, ITGB3, ITGB4, ITGB6, ITGB8, ITPKA, ITPR1, ITPR3, ITSN1, IZUMO1R, JAG1, JAK1, JAK2, JAK3, JAM3, JMJD8, JUP, KANK2, KANK4, KAT5, KATNA1, KBTBD13, KCNA1, KCNC2, KCND2, KCNE1, KCNE4, KCNH1, KCNIP3, KCNJ11, KCNJ15, KCNJ16, KCNJ2, KCNJ5, KCNK3, KCNK9, KCNQ5, KCNS3, KCTD21, KDM3A, KDM4C, KDM4D, KDM6A, KDR, KHDRBS1, KIF18B, KIF20B, KIF22, KIF26B, KIF27, KIF2A, KIF2B, KIF3B, KIF3C, KIF5A, KIT, KLB, KLF5, KLHDC8B, KLHL12, KLHL15, KLHL20, KLK3, KLK5, KLKB1, KLRC2, KLRK1, KMO, KNG1, KPNA1, KRT19, KRT20, KRT222, KRT38, KRT6C, KRTAP19-4, KRTAP4-8, KTN1, KXD1, L3MBTL2, LALBA, LAMB4, LAMP1, LAMP3, LAMTOR1, LARGE1, LARP7, LATS2, LBP, LBR, LCAT, LCE3E, LCN2, LDB3, LDHC, LEFTY2, LEP, LGALS9, LGALS9B, LGI3, LGMN, LHCGR, LHFPL4, LHX1, LILRB1, LILRB3, LIMK1, LIMS2, LIPA, LIPH, LIPT2, LMAN1L, LMNA, LMNB1, LMOD1, LMTK3, LONP1, LONP2, LOXL2, LOXL3, LPIN2, LRFN4, LRIG1, LRP2, LRP5, LRP8, LRRC32, LRRC38, LRRC49, LRRC52, LRRC55, LRRK2, LRRTM3, LSM5, LSM6, LTC4S, LUM, LYN, MACO1, MADCAM1, MAG, MAGEA2, MAGEA2B, MAGI2, MAGOH, MAK16, MALT1, MAML2, MAN1B1, MANBA, MAP1B, MAP2K1, MAP2K2, MAP2K3, MAP2K6, MAP2K7, MAP3K7, MAP4K4, MAP9, MAPK1, MAPK10, MAPK13, MAPK14, MAPK15, MAPK3, MAPK7, MAPK8IP3, MAPK9, MAPKAP1, MAPKAPK2, MAPT, MARCHF7, MARVELD2, MASP2, MAST1, MAVS, MAZ, MB, MBD3, MBL2, MBOAT2, MBTPS1, MCHR1, MCM10, MCM4, MCM8, MCM9, MCOLN3, MCRS1, MDFI, MDGA1, MDH1, MDK, MECP2, MED12, MED14, MED20, MED29, MED7, MEF2C, MEFV, MEIOB, MEIOC, MEN1, MESP1, MET, METTL21C, METTL3, MFGE8, MFSD2A, MGARP, MGAT1, MGAT2, MGLL, MGMT, MGST2, MIA2, MICALL2, MID1IP1, MID2, MIER2, MIF, MIOS, MISP, MKLN1, MKNK1, MKS1, MMAA, MMP13, MMP14, MMP8, MMP9, MPEG1, MRAP, MRAS, MRE11, MRPL36, MRPL51, MRPS27, MRPS34, MSH2, MSI2, MSTN, MT-CYB, MT-ND5, MT1M, MTA3, MTBP, MTCL1, MTHFD1, MTHFS, MTM1, MTOR, MTR, MTRR, MUC3A, MX2, MYD88, MYMK, MYO1B, MYO1D, MYO1H, MYO5A, MYO7A, MYRIP, NAA15, NAA50, NABP1, NACC1, NAGLU, NANOS3, NAT10, NCBP2, NCF1, NCK1, NCK2, NCKAP1, NCKAP1L, NCOA1, NCOR2, NCR3, NCS1, NDEL1, NDFIP1, NDRG1, NDST3, NDUFA1, NDUFA12, NDUFA7, NDUFA8, NDUFB2, NDUFB5, NDUFS1, NDUFS3, NDUFS4, NDUFS5, NEBL, NEDD4L, NEK7, NELFA, NELFB, NEUROG3, NF1, NFAM1, NFATC1, NFE2L2, NFRKB, NFYA, NFYC, NGF, NHEJ1, NHERF1, NIM1K, NIPA1, NIPBL, NKIRAS1, NLGN4Y, NLRC3, NLRP13, NLRP6, NLRP7, NLRP8, NME1, NME2, NME7, NOD2, NOG, NOL3, NONO, NOP53, NOS1, NOS2, NOS3, NOTCH1, NOTCH2, NOXO1, NPHP3, NPLOC4, NPM1, NPPA, NPR1, NPSR1, NPY, NR1H2, NR1H4, NR2E1, NR4A2, NR4A3, NR5A2, NRG1, NRG3, NRP1, NRP2, NSRP1, NSUN2, NTS, NTSR1, NUB1, NUDCD3, NUDT12, NUDT14, NUDT8, NUMA1, NUP107, NUP188, NUP214, NUP42, NUP62, NUP88, NUPR1, OGDH, OLFM2, OPA1, OPN3, OPN5, OPRL1, OPRM1, OR10A5, OR13C3, OR13C5, OR1L8, OR1N2, OR2F1, OR4K14, OR5M10, OR6B1, OR6P1, OR7D2, ORC2, ORC3, ORC5, ORM2, OS9, OSBPL7, OSGEPL1, OSM, OSTM1, OTOF, OTOG, OTUD7B, OXT, OXTR, P2RX3, P2RX4, P2RX7, P2RY1, P2RY12, P2RY2, PABIR1, PACS2, PACSIN2, PADI2, PAFAH1B1, PAH, PAIP1, PAIP2, PAK1, PALM3, PANK1, PARK7, PARN, PARP1, PARP10, PARP4, PARP6, PARP8, PASK, PAX2, PAX5, PAX8, PAX9, PBX1, PCLO, PCM1, PCNA, PDCD4, PDE3A, PDE6A, PDE6C, PDE9A, PDGFB, PDGFRA, PDGFRB, PDK4, PDLIM4, PDPK1, PDX1, PECR, PELI1, PELO, PEMT, PEX16, PF4, PFKFB1, PFKM, PGAM1, PGAM2, PGR, PGRMC1, PHACTR4, PHB1, PHB2, PHF23, PHLDA2, PHYH, PI3, PIBF1, PICK1, PID1, PIDD1, PIF1, PIGB, PIGH, PIGX, PIK3C2A, PIK3CA, PIK3CB, PIK3CD, PIK3CG, PIK3R1, PIK3R2, PIK3R6, PIKFYVE, PIM1, PIP4K2A, PISD, PITPNM1, PKD2, PKP2, PLA2G12A, PLA2G1B, PLA2G3, PLA2G6, PLAU, PLAUR, PLB1, PLCB1, PLCB3, PLCD1, PLCG1, PLCG2, PLCXD1, PLEK, PLEKHA1, PLEKHA4, PLGLB1, PLK3, PLLP, PLOD3, PLPP4, PLS1, PLSCR1, PLXNB3, PLXND1, PMAIP1, PML, PNKP, PNMT, PNOC, POFUT1, POGLUT1, POGZ, POLE3, POLK, POLL, POLN, POLR2D, POLR2F, POLR2I, POLR3B, POLR3E, POLRMT, POMT1, POU3F1, PPARA, PPARG, PPARGC1A, PPL, PPM1A, PPM1D, PPM1E, PPP1R1B, PPP1R2B, PPP1R35, PPP1R3A, PPP1R3F, PPP1R3G, PPP2R1B, PPP2R5E, PPP3CA, PPP3CB, PPP3CC, PPP3R1, PPP3R2, PRDM5, PRDX3, PRELID1, PREX1, PRF1, PRICKLE1, PRKAA1, PRKACA, PRKACB, PRKACG, PRKAR1A, PRKCA, PRKCB, PRKCD, PRKCH, PRKCI, PRKCQ, PRKCZ, PRKDC, PRKG1, PRKRA, PRMT1, PRODH, PROX1, PRSS36, PRTN3, PSEN1, PSENEN, PSG9, PSMA2, PSMA5, PSMA6, PSMB11, PSMB2, PSMB3, PSMB4, PSMC5, PSMD11, PSMD14, PSMD2, PSMD4, PSMD5, PSME3, PSMF1, PSMG1, PSTK, PTAFR, PTCH1, PTEN, PTGDR, PTGER2, PTGER4, PTGS2, PTK2, PTK2B, PTK6, PTN, PTP4A3, PTPMT1, PTPN1, PTPN12, PTPN2, PTPN23, PTPN5, PTPRC, PTPRF, PTPRM, PTTG1IP, PTX3, PUM2, PYDC5, PYGB, RAB11B, RAB1B, RAB21, RAB27B, RAB35, RAB3B, RAB3GAP2, RAB3IP, RAB6A, RAB6B, RAB7A, RAB9A, RABGEF1, RABL3, RAC1, RAC2, RACGAP1, RACK1, RAD21, RAD23B, RAD51AP1, RAD54B, RAE1, RAET1E, RAET1G, RALBP1, RAP1A, RAP2B, RARA, RARB, RARRES2, RASAL2, RASGEF1A, RASSF1, RB1, RBBP4, RBBP7, RBBP8, RBBP9, RBL2, RBM24, RBM3, RBM44, RBMY1B, RBMY1F, RBP1, RBP4, RBPJ, RBX1, RCC2, RDH13, RECQL4, RECQL5, REL, RELB, RERE, REST, RETN, RETSAT, REXO2, RFC4, RGPD1, RGR, RGS14, RGS4, RHO, RHOA, RHOB, RHOD, RHOT2, RHOU, RIBC2, RICTOR, RILPL1, RIMS1, RIOK3, RIPK1, RIPK2, RMDN1, RNASE6, RNF111, RNF123, RNF125, RNF152, RNF157, RNF168, RNF20, RNF207, RNF217, RNF26, RNF40, RNF5, RNLS, RNPEPL1, RNPS1, ROCK1, ROCK2, ROR2, RORA, RPA1, RPAP2, RPL10, RPL11, RPL13, RPL13A, RPL18, RPL22L1, RPL27A, RPL29, RPL3, RPL31, RPL39L, RPL4, RPL5, RPP14, RPP30, RPS12, RPS24, RPS26, RPS27A, RPS3, RPS5, RPS6KB1, RPS7, RPSA, RPTOR, RRAD, RRM2B, RRP9, RSAD2, RTF2, RTN4R, RUNDC1, RUNX1, RUVBL1, RUVBL2, RWDD3, RXRA, RYR1, S100A1, S100B, S1PR1, S1PR2, SAMM50, SAR1A, SAR1B, SATB1, SAXO6, SCARB1, SCARF1, SCD, SCGB1A1, SCN1B, SCN2B, SCN3B, SCN4A, SCRIB, SCRT2, SCT, SCYGR5, SDC4, SEC23A, SEC31B, SEC61B, SELE, SELENOK, SELENOS, SEMA3B, SEMA3C, SEMA3D, SEMA3F, SEMA4C, SEMA4D, SEMA6B, SENP1, SEPHS2, SEPTIN1, SEPTIN2, SEPTIN4, SERPINA1, SERPINA9, SERPINC1, SERPINE2, SESN2, SESN3, SETD2, SETX, SEZ6, SF3B5, SFI1, SFN, SFRP1, SFRP2, SFRP4, SFSWAP, SGF29, SGIP1, SGK1, SGSM3, SH2D1A, SH3BP5, SH3GLB1, SHANK2, SHFL, SHH, SHISA7, SHLD2, SHLD3, SHMT1, SHOC2, SHROOM1, SHTN1, SI, SIK1, SIN3A, SIRT1, SIRT3, SIRT4, SIRT6, SIVA1, SIX1, SKIL, SKP1, SLA2, SLBP, SLC10A1, SLC10A5, SLC11A1, SLC13A3, SLC13A4, SLC16A8, SLC17A5, SLC18A1, SLC1A3, SLC24A2, SLC24A4, SLC25A12, SLC25A23, SLC25A32, SLC25A41, SLC25A5, SLC25A6, SLC26A2, SLC26A5, SLC26A6, SLC27A3, SLC27A5, SLC27A6, SLC28A2, SLC2A2, SLC2A8, SLC30A9, SLC31A2, SLC34A1, SLC35D3, SLC36A2, SLC37A1, SLC37A4, SLC38A2, SLC38A3, SLC39A12, SLC3A1, SLC3A2, SLC46A1, SLC4A2, SLC5A5, SLC5A7, SLC6A13, SLC6A15, SLC6A9, SLC7A11, SLC7A3, SLC7A5, SLC7A8, SLC9A1, SLC9A9, SLC9B2, SLCO1B1, SLCO1B3, SLF2, SLFN14, SLIT2, SLIT3, SMAD2, SMAD3, SMAD4, SMAD7, SMARCA5, SMARCAD1, SMARCB1, SMARCC1, SMARCD3, SMC1B, SMC2, SMC3, SMC5, SMCR8, SMG5, SMO, SMTNL2, SMURF2, SNAI1, SNAP25, SNAP91, SNCA, SND1, SNF8, SNRPC, SNRPD3, SNRPE, SNRPN, SNX18, SNX2, SNX3, SNX30, SNX5, SOCS3, SOD1, SOS1, SOX1, SOX11, SOX21, SOX9, SPAAR, SPACA9, SPAG5, SPAG8, SPAG9, SPART, SPATA18, SPATA19, SPG7, SPHK1, SPI1, SPIN1, SPINK1, SPINT2, SPMIP10, SPO11, SPON1, SPPL2C, SPRED1, SPRR2B, SPTBN1, SRC, SRCIN1, SREBF1, SRF, SRSF4, SRSF5, SS18, SS18L1, ST3GAL1, ST3GAL3, ST3GAL4, ST8SIA1, ST8SIA5, STAC3, STARD3, STAT3, STAT5A, STAU1, STC2, STING1, STK10, STK25, STK39, STMN1, STMN2, STMP1, STOM, STRADB, STRN3, STX1A, STXBP4, STYXL1, SUB1, SUMO2, SUMO4, SUPT5H, SV2B, SVEP1, SWAP70, SWSAP1, SYCP2, SYK, SYNCRIP, SYNJ2, SYT1, SYT10, SYT6, SYTL4, TAAR8, TAB3, TADA1, TADA2B, TADA3, TAF1, TAF15, TAF1C, TAF9, TAFA3, TAOK3, TARBP2, TARM1, TAS2R9, TBC1D10A, TBC1D14, TBC1D20, TBC1D24, TBC1D9, TBK1, TBR1, TBX20, TBX21, TBX3, TCEA1, TCEAL2, TCF7L2, TCFL5, TCOF1, TCP10L, TCTN1, TCTN3, TDO2, TDRD6, TDRD7, TEC, TEDC2, TENT5A, TERF2IP, TERT, TEX14, TFB2M, TFDP1, TFRC, TG, TGFB1, TGFB2, TGFBR2, TGFBR3, TGFBRAP1, THBS4, THNSL2, THRB, TIAM2, TIGAR, TIMM44, TIMP1, TIRAP, TJP2, TLL1, TLR2, TLR7, TLR8, TLR9, TM7SF3, TMC6, TMC8, TMED10, TMED2, TMEM115, TMEM64, TMEM67, TMIGD2, TMOD1, TMPRSS11D, TNF, TNFAIP2, TNFAIP3, TNFRSF14, TNFRSF21, TNFSF10, TNFSF11, TNFSF18, TNP1, TNP2, TNR, TNRC6A, TOGARAM2, TOMM22, TOMM40, TOMM70, TOP2A, TOR1A, TP53, TP63, TP73, TPBG, TPCN1, TPCN2, TPP1, TPPP, TPR, TPX2, TRADD, TRAF1, TRAF2, TRAPPC11, TREM1, TREM2, TREX1, TRIB2, TRIM15, TRIM16, TRIM21, TRIM25, TRIM32, TRIM52, TRIM64, TRIM9, TRMT10C, TRMT44, TRMT61B, TRPC1, TRPC4, TRPM4, TRPM5, TRPV1, TSLIG3A, TSPO, TSPY9, TSPYL5, TTBK2, TTC19, TTC8, TTL, TTN, TTYH1, TUBA1A, TUBA3E, TUBA4A, TUBB, TUBB2A, TUBB3, TUBD1, TUFM, TWF2, TWIST1, TXN, TXNRD1, TYR, UBA52, UBAC2, UBASH3B, UBB, UBC, UBD, UBE2B, UBE2E1, UBE2I, UBE2K, UBE3A, UBQLN1, UBQLN4, UCK1, UFL1, UFM1, UFSP2, UGT2B17, UGT8, UHMK1, UNC13B, UNG, UPP1, UQCRC2, USB1, USH1G, USP10, USP17L1, USP17L4, USP22, USP28, USP29, UTP23, VAMP1, VAMP2, VAMP3, VAPA, VAV1, VAV2, VAV3, VCAM1, VDR, VEGFA, VEGFB, VEGFC, VEPH1, VIM, VIPAS39, VPS33B, VPS37A, VPS37D, VPS4A, VPS72, VSTM2L, VTN, VWC2, WAS, WASF2, WASHC4, WASL, WDHD1, WDR4, WDR45, WDTC1, WFDC1, WFDC11, WFDC5, WIPI2, WNK3, WNT1, WNT10A, WNT11, WNT16, WNT2, WNT3, WNT4, WNT5A, WNT7A, WWP2, XAB2, XCL1, XIAP, XIRP2, XKR5, YBX2, YES1, YKT6, YLPM1, YWHAE, ZBED4, ZBTB17, ZBTB7A, ZBTB7B, ZC3H12A, ZDHHC11B, ZDHHC17, ZDHHC2, ZFAND2B, ZFP36, ZFPM1, ZFYVE26, ZFYVE28, ZHX2, ZHX3, ZNF207, ZNF304, ZNF324, ZNF385A, ZNF48, ZNF580, ZNF683, ZSWIM2, ZYG11B
